Source: Rummagene, which extracts columns of genes from supplementary tables. Genes are given as human symbols even where the study used another organism, and not in the table's order.

Genes (483): ABCB1 ACER3 ACHE ACSL3 ACTB ADARB2 ADGRL2 ADIPOQ ADPGK ADRM1 AFF1 AGBL1 AGGF1 AKAP12 ALDH1B1 ALG10 ALG10B ALK ALS2 ANKRD30BL ANKRD42 ANKRD45 ANKRD7 AP1S3 APBB2 ARHGAP26 ARHGAP6 ARID1B ARL4C ARMC7 ARNT2 ATOH8 ATP4A ATP8A2 ATPAF2 ATXN1 ATXN7L1 AURKAIP1 AZIN1 B4GALT7 BAHCC1 BARD1 BCL2 BCOR BCORL1 BMPR1B BRD7 BRWD1 BTRC C10orf120 C11orf96 C1orf198 CACNA1C CACNG6 CALM1 CALM2 CALML3 CAPN1 CARTPT CASKIN1 CBFA2T3 CCBE1 CCDC12 CCDC85B CCDC88A CCN5 CCR1 CCT8L2 CCZ1B CD109 CDC27 CDC73 CDH8 CDKN2AIP CENPC CFAP47 CFAP58 CHCHD3 CHRM1 CLIC4 CLINT1 CNR1 COL1A2 COL4A5 COLEC12 COPB1 COX6C COX7B2 CPS1 CRB1 CREB3L3 CREBBP CRHBP CRTC3 CSF1R CSMD1 CSNK1G3 CWH43 DACT1 DAPK1 DCAF12L1 DCC DCD DCTD DDX19B DENND3 DEPDC1 DHDH DIAPH3 DIS3L2 DLG2 DLGAP1 DMD DNAJB9 DNMT3L DPP10 DPY19L4 DSC1 DTHD1 DUSP1 DYM DYNLL2 EBF2 EEFSEC EFHC2 EGF EIF2AK2 EIPR1 ELAC1 EPB41 EPSTI1 ERCC1 ERRFI1 EXT1 EYA4 FAM163A FAR2 FCGR2A FDX1 FER1L6 FEZF1 FGD6 FGF10 FGFRL1 FHIT FIBCD1 FLOT1 FLT4 FNIP2 FOXK2 FOXN3 FZD2 GALC GALP GATA3 GATAD2A GEMIN7 GGTLC1 GIMAP7 GJD4 GLRX3 GLT6D1 GNAQ GNG8 GPAM GPAT4 GPD2 GRM3 H4C11 H4C2 H4C8 HDGFL1 HERPUD2 HES1 HFM1 HGF HGSNAT HLA-DRB1 HRNR HS6ST1 HS6ST3 HSD17B4 HSD17B7 HSPBAP1 IDNK IER3 IER3IP1 IFT74 IFTAP IGSF11 IL12RB2 IL1RAPL1 IL1RAPL2 IRS4 IRX2 ITGB5 ITPR1 IZUMO3 JPH3 KCNH5 KCNMA1 KCTD15 KEAP1 KIF13A KIF5B KLF12 KLF15 KLF6 KLHL3 KMT2A KRCC1 KRR1 KRT76 KRT8 LCOR LCORL LGMN LHFPL3 LIPI LRCH1 LRP1B LRRC1 LRRC28 LRRC30 LRRC8D LRRK1 LTBP4 MACF1 MAD2L1 MAGEB10 MAGEB16 MAGI2 MAML3 MAN1A1 MAP2 MBD2 MBL2 MED24 MEGF8 MEIS2 METTL15 MGAT4C MKKS MLPH MOV10L1 MPRIP MRPL39 MRPL48 MSH2 MSX1 MTHFS MTRES1 MYC MYCL MYO1D MYT1 NAALADL2 NAV2 NDFIP1 NDP NF1 NFIC NGB NID1 NLGN1 NLGN4Y NOX4 NPM2 NSFL1C NSG2 NUP93 OLFML2A ONECUT3 OR4C46 OR6C6 OSBPL10 OSMR OTOR OXSR1 PABIR3 PARD3B PARN PASD1 PCDH10 PCDH15 PCDH18 PCP4L1 PCSK5 PDE3A PDE4DIP PDE6D PDGFD PDPK1 PDS5A PDZRN4 PEBP4 PELP1 PHIP PHKB PIAS1 PIAS4 PID1 PIGN PIGQ PIK3R4 PJA2 PKP3 PLA2G4C PLCL1 PLOD2 PLPPR5 PMF1 PNPLA8 POLR3D POU2AF2 PPM1B PPP2R2C PPP4R3C PRF1 PRKAG2 PRKAR2A PRKCB PRKN PRPF8 PRPS1 PRR20A PRRC2C PRSS12 PRUNE2 PSPC1 PTPRA PTPRN2 PTPRS RAB11FIP3 RAB31 RAB36 RAB5A RABGAP1L RAD23B RADX RAI14 RAPGEF4 RB1 RBFA RCOR3 RFC1 RHOU RIC1 RIGI RMI1 RNF135 RNF144B RNF214 RNF38 ROCK1 RPRM RPS29 RRAGC RTEL1 RTF1 RUFY1 SCAPER SCUBE3 SEC14L1 SEMA3E SENP5 SERPINB5 SERPINB6 SERPINI1 SETD3 SLC10A7 SLC2A3 SLC35C1 SLC37A3 SLC38A9 SLC39A13 SLC45A1 SLC66A2 SLCO5A1 SLIT2 SMAP1 SMOC2 SNRPF SNX16 SNX27 SNX29 SNX8 SOD2 SORCS2 SOX6 SOX8 SPATA31A1 SPECC1 SPIN4 SPRY3 SQOR ST3GAL2 ST6GAL1 STMN3 STON2 STRAP SUCLA2 SUGCT SUZ12 SV2B SYCP2L SYPL1 TAFA1 TAFA2 TAFA5 TBX15 TBX3 TC2N TCF12 TCP10L TDRD7 TENM4 TET2 TGFA TGS1 THADA TICRR TIMM21 TLK1 TLL1 TLL2 TMC5 TMEM117 TMEM130 TMEM216 TMEM242 TMEM245 TMEM26 TNFRSF11A TOMM7 TOP2A TP53INP1 TP53TG3C TPTE TRIB1 TRIM27 TRIQK TRMT44 TRPM3 TSPAN2 TSPYL5 TTC39C TTC7A TUNAR TYW3 UBAC2 UBR1 UGT2B4 UNC45B USP22 USP7 VAV3 VKORC1L1 VSIG10 VTI1A VWA5B1 WDR97 WSCD1 WWOX XRCC4 YAP1 YBX1 YWHAZ ZBTB20 ZC3H10 ZFHX3 ZFP36L2 ZFP42 ZFPM1 ZNF438 ZNF462 ZNF469 ZNF486 ZNF521 ZNF726 ZNF728 ZNF770 ZNF780A
Column: NIHMS1512008-supplement-Table_S4.xlsx-SUM159-GeneName
Caption: most peaks were unique, with the highest number observed in HCC3153 cells (Figure 4C; **Table S4**)

Genes (1276): A1CF AATF ACTA2 ACTL6A ACTL6B ACTR5 ACTR6 ACTR8 ACVR1 ACVR1B ACVR2A ACVR2B ACVRL1 ADAM23 ADAR ADARB1 ADNP AFF4 AHCTF1 AHR AHRR AICDA AIRE AKAP1 AKNA ALX1 ALX3 ALX4 AR AREL1 ARID1A ARID1B ARID2 ARID3A ARID3B ARID3C ARID4A ARID4B ARID5A ARID5B ARNT ARX ASCL1 ASCL2 ASF1A ASF1B ASH1L ASH2L ASXL1 ASXL2 ASXL3 ATAD2 ATAD2B ATAT1 ATF1 ATF2 ATF3 ATF4 ATF5 ATF6B ATOH1 ATOH7 ATR ATRX AURKB BACH2 BARHL1 BARHL2 BARX1 BARX2 BATF BATF3 BAZ1A BAZ1B BAZ2A BAZ2B BCDIN3D BCL3 BCL6 BDP1 BHLHE40 BHLHE41 BLZF1 BMAL1 BMAL2 BMI1 BMP2 BMP4 BMPR1A BMPR1B BMPR2 BNC1 BPTF BRAF BRCA1 BRD1 BRD10 BRD2 BRD3 BRD4 BRD7 BRD8 BRD9 BRDT BRMS1 BRMS1L BRPF1 BRPF3 BRWD1 BRWD3 BTAF1 BTD BTF3 BTG2 BUD31 CARF CARM1 CBFA2T2 CBFB CBX1 CBX2 CBX3 CBX4 CBX5 CBX6 CBX7 CBX8 CDC42 CDH1 CDH2 CDK1 CDK9 CDX1 CDX2 CDX4 CDY1 CDY1B CDY2A CDYL CDYL2 CEBPA CEBPB CEBPD CEBPG CEBPZ CECR2 CENPA CENPW CHAF1A CHAF1B CHD1 CHD2 CHD3 CHD4 CHD5 CHD6 CHD7 CHD8 CHD9 CHRAC1 CHRD CIAO1 CITED1 CITED2 CLOCK CMTR1 CNBP CNOT7 CNOT8 CREB1 CREB3 CREB3L1 CREB3L2 CREB3L4 CREBBP CREBL2 CSDE1 CSNK1A1 CSNK2A1 CSRNP3 CTBP1 CTBP2 CTCF CTCFL CTNNB1 CUX1 CUX2 CXXC1 DACH1 DAZAP1 DAZAP2 DBP DCAF1 DDIT3 DEAF1 DICER1 DIDO1 DIMT1 DLX1 DLX2 DLX3 DLX4 DLX5 DLX6 DMAP1 DMBX1 DMRT1 DMRT2 DMRT3 DMRTA1 DMTF1 DNAJC1 DNAJC2 DNMT1 DNMT3A DNMT3B DNMT3L DOT1L DPF1 DPF2 DPF3 DRAP1 DROSHA E2F1 E2F2 E2F3 E2F4 E2F5 E2F6 E2F8 EBF1 EED EGFR EGR1 EGR2 EGR3 EHF EHMT1 EHMT2 EIF4A1 EIF4E ELF1 ELF2 ELF3 ELK1 ELK3 ELP3 EMX1 EMX2 EN1 EN2 EOMES EP300 EP400 EPAS1 EPC1 ERG ESR1 ESR2 ESRRA ESRRB ESRRG ESX1 ETS1 ETS2 ETV1 ETV4 ETV6 EVX1 EWSR1 EZH1 EZH2 FBXO10 FBXO11 FEV FLI1 FLT3 FMR1 FN1 FOS FOSB FOSL1 FOSL2 FOXA1 FOXA2 FOXB1 FOXB2 FOXC1 FOXC2 FOXD1 FOXD2 FOXD3 FOXD4L1 FOXE1 FOXE3 FOXF1 FOXF2 FOXG1 FOXI2 FOXJ1 FOXJ3 FOXK1 FOXK2 FOXL1 FOXL2 FOXM1 FOXN2 FOXN3 FOXN4 FOXO1 FOXO3 FOXO4 FOXP1 FOXP2 FOXP3 FOXP4 FOXQ1 FST FTO FTSJ3 FUBP1 FXR2 G2E3 GABPA GABPB1 GATA1 GATA2 GATA3 GATA4 GATA5 GATA6 GBX1 GBX2 GCM1 GFI1 GLI1 GLI2 GLI3 GLIS3 GLYR1 GMEB1 GPR132 GRHL1 GSC GSX2 GTF2A1 GTF2E1 GTF2F1 GTF2I GTF2IRD1 GTF3A GTF3C1 GTF3C4 H1-1 H1-2 H1-3 H1-4 H1-5 H1-6 H2AX H2AZ1 H3-4 HACE1 HAND1 HAND2 HASPIN HAT1 HBP1 HCFC1 HCLS1 HDAC1 HDAC10 HDAC11 HDAC2 HDAC3 HDAC4 HDAC5 HDAC6 HDAC7 HDAC8 HDAC9 HDGF HDGFL1 HDGFL2 HDGFL3 HECTD1 HECTD2 HECTD3 HECTD4 HECW1 HECW2 HELLS HENMT1 HERC1 HERC2 HERC3 HERC4 HERC5 HERC6 HES1 HES5 HES6 HEY1 HEY2 HEYL HIC1 HIC2 HIF1A HIF1AN HIF3A HIRA HIVEP2 HLF HLTF HLX HMG20A HMG20B HMGA1 HMGA2 HMGB1 HMGB2 HMGB3 HMGB4 HMGN1 HMGN2 HMGN3 HMGN5 HMX1 HMX2 HMX3 HNF1A HNF1B HNF4A HOXA1 HOXA10 HOXA11 HOXA13 HOXA2 HOXA3 HOXA4 HOXA5 HOXA6 HOXA7 HOXA9 HOXB1 HOXB13 HOXB2 HOXB3 HOXB4 HOXB5 HOXB6 HOXB7 HOXB8 HOXB9 HOXC10 HOXC11 HOXC12 HOXC13 HOXC4 HOXC5 HOXC6 HOXC8 HOXC9 HOXD1 HOXD10 HOXD11 HOXD12 HOXD13 HOXD3 HOXD4 HOXD8 HOXD9 HR HRAS HSF1 HSF2 HSF4 HSPBAP1 HUWE1 ID1 ID2 IDH1 IDH2 IKZF1 IKZF2 IKZF3 IKZF4 ILF2 ILF3 ING1 ING2 ING3 ING4 ING5 INO80 INO80B INO80C INO80D INO80E INTS12 IRF1 IRF2 IRF3 IRF4 IRF5 IRF6 IRF7 IRF8 IRF9 IRX1 IRX2 IRX3 IRX4 IRX5 IRX6 ISL1 ISL2 ITCH JADE1 JADE2 JADE3 JAK2 JARID2 JMJD1C JMJD4 JMJD6 JMJD7 JMJD7-PLA2G4B JMJD8 JUN JUNB JUND KAT2A KAT2B KAT5 KAT6A KAT6B KAT7 KAT8 KCNIP3 KDM1A KDM1B KDM2A KDM2B KDM3A KDM3B KDM4A KDM4B KDM4C KDM4D KDM4E KDM5A KDM5B KDM5C KDM5D KDM6A KDM6B KDM7A KDM8 KLF1 KLF10 KLF11 KLF12 KLF13 KLF15 KLF16 KLF2 KLF3 KLF4 KLF5 KLF6 KLF7 KLF8 KLF9 KMT2A KMT2C KMT2E KMT5A KMT5B KMT5C KRAS L3MBTL1 L3MBTL2 L3MBTL3 L3MBTL4 LBR LBX1 LEF1 LEFTY1 LHX1 LHX2 LHX3 LHX4 LHX5 LHX6 LHX8 LHX9 LMO1 LMO4 LMX1A LMX1B LRP11 MACROH2A1 MAF MAFA MAFB MAFF MAFG MAFK MARCHF5 MAVS MAX MAZ MBD1 MBD2 MBD3 MBD3L1 MBD3L2 MBD3L3 MBD4 MBD5 MBD6 MBTD1 MCRS1 MECOM MEF2A MEF2B MEF2C MEF2D MEIS1 MEIS2 MEN1 MEOX2 MEPCE MESP1 MESP2 METTL1 METTL14 METTL2A METTL3 MGA MITF MIXL1 MKX MLLT10 MLLT6 MLX MLXIPL MNT MNX1 MORF4L1 MPHOSPH8 MRM2 MSC MSH6 MSL3 MST1 MSX1 MSX2 MTA1 MTA2 MTAP MTF2 MTOR MXD1 MXI1 MYB MYBL1 MYBL2 MYC MYCL MYCN MYD88 MYEF2 MYF5 MYNN MYOCD MYOD1 MYOG MYSM1 MYT1 MYT1L NAB1 NAB2 NAMPT NANOG NCKAP1L NCOA1 NCOA2 NCOA3 NCOA4 NCOA5 NCOA6 NCOR1 NCOR2 NEDD4 NEDD4L NELFA NEUROD1 NEUROD2 NEUROG1 NEUROG3 NFAT5 NFATC1 NFATC2 NFATC3 NFATC4 NFE2 NFE2L1 NFE2L2 NFIA NFIB NFIC NFIL3 NFIX NFKB1 NFKB2 NFRKB NFX1 NFYA NFYB NHLH1 NHLH2 NKX1-2 NKX2-1 NKX2-2 NKX2-3 NKX2-5 NKX2-6 NKX2-8 NKX3-1 NKX3-2 NKX6-1 NOCT NOG NPAS1 NPAS2 NPAT NR0B1 NR0B2 NR1D1 NR1D2 NR1H2 NR1H3 NR1H4 NR1I2 NR1I3 NR2C1 NR2C2 NR2E1 NR2F1 NR2F2 NR2F6 NR3C1 NR3C2 NR4A1 NR4A2 NR4A3 NR5A1 NR5A2 NR6A1 NRAS NRF1 NRIP1 NRL NSD1 NSD2 NSD3 NSUN2 OGT OLIG1 OLIG2 ONECUT1 ONECUT2 ONECUT3 OTX1 OTX2 OVOL1 P2RY6 PA2G4 PARP1 PARP2 PARP3 PARP4 PARP8 PAX1 PAX2 PAX3 PAX4 PAX5 PAX6 PAX7 PAX8 PAX9 PAXBP1 PBRM1 PBX1 PBX2 PBX3 PCGF1 PCGF2 PCGF5 PCGF6 PDX1 PELP1 PGR PHC1 PHC2 PHC3 PHF1 PHF10 PHF11 PHF12 PHF13 PHF14 PHF19 PHF2 PHF20 PHF20L1 PHF21A PHF21B PHF23 PHF3 PHF5A PHF6 PHF7 PHF8 PHIP PHOX2A PHOX2B PHRF1 PHTF1 PIM1 PITX1 PITX2 PITX3 PKNOX2 PLAGL2 PLK1 PML PNN POLR2A POU1F1 POU2AF1 POU2F1 POU2F2 POU2F3 POU3F1 POU3F2 POU3F3 POU3F4 POU4F1 POU4F2 POU4F3 POU5F1 PPARA PPARD PPARG PRDM1 PRDM10 PRDM11 PRDM12 PRDM13 PRDM14 PRDM15 PRDM16 PRDM2 PRDM4 PRDM5 PRDM6 PRDM7 PRDM8 PRDM9 PRKDC PRMT1 PRMT2 PRMT3 PRMT5 PRMT6 PRMT7 PRMT8 PRMT9 PROP1 PROX1 PRRX1 PRRX2 PSIP1 PSMA3 PTEN PTF1A PTTG1 PURA PURB PWWP2A PWWP2B PYGO1 PYGO2 RAC1 RAG2 RAI1 RARA RARB RARG RAX RB1 RBBP4 RBBP5 RBBP7 RBPJ RBPJL RCOR1 RCOR2 RCOR3 REL RELA RELB REST REXO4 RFX3 RFX5 RIGI RING1 RIOX1 RIOX2 RIPK2 RLIM RNF17 RNF2 RNF20 RNF31 RNF4 RNF40 RNMT RORA RORB RORC RPH3A RPS6KA4 RPS6KA5 RREB1 RSF1 RUNX1 RUNX1T1 RUNX2 RUNX3 RUVBL1 RUVBL2 RXRA RXRB RXRG SALL1 SALL2 SAP130 SAP30 SAP30L SATB1 SATB2 SCMH1 SCML1 SCML2 SCRT1 SERPINE1 SETBP1 SETD1A SETD1B SETD2 SETD3 SETD4 SETD5 SETD6 SETD7 SETDB1 SETDB2 SETMAR SFMBT1 SFMBT2 SFPQ SGF29 SHOX2 SHPRH SIM1 SIM2 SIN3A SIRT1 SIRT2 SIRT3 SIRT4 SIRT5 SIRT6 SIRT7 SIX1 SIX2 SIX3 SIX4 SIX5 SIX6 SLC2A4RG SMAD1 SMAD2 SMAD3 SMAD4 SMAD5 SMAD6 SMAD7 SMAD9 SMARCA1 SMARCA2 SMARCA4 SMARCA5 SMARCAD1 SMARCAL1 SMARCB1 SMARCC1 SMARCC2 SMARCD1 SMARCD2 SMARCD3 SMARCE1 SMN1 SMNDC1 SMURF1 SMURF2 SMYD1 SMYD2 SMYD3 SMYD4 SMYD5 SNAI1 SNAI2 SNAP29 SNAPC4 SND1 SOST SOX1 SOX10 SOX11 SOX12 SOX13 SOX14 SOX15 SOX17 SOX18 SOX2 SOX21 SOX3 SOX30 SOX4 SOX6 SOX7 SOX8 SOX9 SP1 SP100 SP110 SP140 SP140L SP3 SP4 SP7 SPEN SPI1 SPIB SRCAP SREBF1 SREBF2 SRF SRM SRY SSRP1 ST18 STAT1 STAT2 STAT3 STAT4 STAT5A STAT5B STAT6 STK31 STK4 SUDS3 SUPT16H SUPT6H SUV39H1 SUV39H2 SUZ12 TADA2A TADA2B TAF1 TAF1L TAF3 TARDBP TBP TBPL1 TBR1 TBX1 TBX15 TBX18 TBX2 TBX20 TBX21 TBX3 TBX4 TBX5 TBXT TCEAL1 TCERG1 TCF12 TCF19 TCF20 TCF21 TCF3 TCF4 TCF7 TCF7L1 TCF7L2 TDRD1 TDRD10 TDRD12 TDRD3 TDRD5 TDRD6 TDRD7 TDRD9 TDRKH TEAD1 TEAD2 TEAD3 TEAD4 TEF TELO2 TERB1 TERF1 TERF2 TERF2IP TERT TET1 TET2 TET3 TFAM TFAP2A TFAP2B TFAP2C TFAP2D TFAP2E TFDP1 TFDP2 TFE3 TFEB TFEC TFPT TGFB1 TGFBR1 TGFBR2 TGIF1 TGIF2 TGS1 THRA THRB TICAM1 TLX1 TLX2 TLX3 TMLHE TNFAIP3 TNFRSF1A TOPORS TP53 TP53BP1 TP63 TP73 TRA2B TRADD TRDMT1 TRIM24 TRIM28 TRIM29 TRIM33 TRIM66 TRIP12 TRPS1 TRRAP TSC22D1 TSC22D2 TSC22D3 TSC22D4 TUB TULP4 TWIST1 TWIST2 TYW5 UBE2E1 UBE3A UBE3B UBE3C UBN1 UBP1 UBR7 UBTF UCHL5 UHRF1 UHRF2 USF1 USF2 UTY VAX1 VAX2 VDR VIM VPS72 VSX1 VSX2 WDR5 WT1 WWP1 XBP1 YBX1 YEATS4 YY1 ZBTB17 ZBTB18 ZBTB25 ZBTB33 ZBTB38 ZBTB48 ZBTB7A ZBTB7B ZCWPW1 ZCWPW2 ZEB1 ZEB2 ZFHX2 ZFHX3 ZFHX4 ZFP36L1 ZFP36L2 ZFPM2 ZGPAT ZHX2 ZIC1 ZIC2 ZKSCAN1 ZKSCAN4 ZKSCAN8 ZMYND11 ZMYND8 ZNF142 ZNF148 ZNF165 ZNF189 ZNF197 ZNF202 ZNF207 ZNF217 ZNF219 ZNF232 ZNF239 ZNF24 ZNF3 ZNF33A ZNF350 ZNF367 ZNF397 ZNF410 ZNF423 ZNF444 ZNF496 ZNF609 ZNF689 ZNF76 ZNF92 ZRANB2 ZSCAN16 ZSCAN22 ZSCAN32 ZXDC ZZZ3
Column: NIHMS1512008-supplement-Table_S2.xlsx-Genes_included_in_the_screen-Gene
Caption: with 650 genes in each, designed to target genes encoding epigenetic regulators and TFs (**Table S2**)

Genes (654): A1CF AATF ACTA2 ACTL6A ACTR5 ACTR6 ACVR2A ACVRL1 ADAM23 ADAR ADNP AHCTF1 AHRR AR AREL1 ARID1A ARID1B ARID2 ARID4A ARID4B ARID5A ARID5B ARNT ASF1A ASH1L ASH2L ASXL1 ASXL2 ATAT1 ATF1 ATF4 ATOH1 ATR ATRX AURKB BARHL1 BAZ1A BAZ1B BAZ2B BCDIN3D BCL6 BHLHE40 BMAL2 BMP4 BMPR1A BMPR1B BMPR2 BPTF BRAF BRCA1 BRD2 BRD4 BRD7 BRD9 BRMS1 BRPF1 BRPF3 BTF3 BTG2 BUD31 CARM1 CBFA2T2 CBFB CBX5 CBX6 CDC42 CDK1 CDX1 CDX2 CDYL CEBPA CEBPB CEBPZ CENPA CENPW CHAF1A CHAF1B CHD1 CHD2 CHD3 CHD4 CHRD CITED1 CITED2 CMTR1 CNBP CNOT8 CREB3 CREBBP CREBL2 CSDE1 CSNK1A1 CSRNP3 CTBP1 CTCF CTCFL CTNNB1 CUX1 CXXC1 DACH1 DAZAP1 DCAF1 DDIT3 DEAF1 DICER1 DIDO1 DIMT1 DLX2 DLX3 DMAP1 DMRT2 DMRT3 DMTF1 DNAJC2 DNMT1 DOT1L DPF1 DROSHA E2F1 E2F2 E2F3 E2F4 E2F5 EBF1 EED EGFR EGR1 EGR3 EHMT1 EHMT2 EIF4A1 EIF4E ELP3 EMX1 EN1 EN2 EP300 EP400 ERG ESR2 ESRRA ESRRB ESX1 ETS1 ETS2 ETV1 ETV6 EVX1 EWSR1 EZH2 FBXO11 FLI1 FLT3 FMR1 FN1 FOSL1 FOXA1 FOXD1 FOXF2 FOXG1 FOXK1 FOXK2 FOXL2 FOXP1 FOXP2 FOXP4 FOXQ1 FST FTSJ3 FUBP1 GABPB1 GABPB2 GATA1 GATA2 GATA3 GATA6 GBX1 GBX2 GLI1 GLI2 GMEB1 GPR132 GSC GSX2 GTF2F1 GTF3A GTF3C1 GTF3C4 H1-1 H1-2 H1-4 H1-5 H1-6 H2AX H2AZ1 H3-4 HACE1 HAND2 HASPIN HCFC1 HDAC2 HDAC7 HDAC8 HDAC9 HDGF HDGFL1 HDGFL2 HDGFL3 HECTD1 HECTD3 HECW2 HELLS HERC1 HERC4 HERC5 HERC6 HES1 HES6 HEY1 HEYL HIC1 HIC2 HIRA HMGA1 HMGB1 HMGB4 HMGN3 HNF1A HNF1B HNF4A HOXA10 HOXA11 HOXA13 HOXA2 HOXA5 HOXB13 HOXB3 HOXB6 HOXB7 HOXB9 HOXC10 HOXC13 HOXC5 HOXC8 HOXD4 HRAS HSF1 HSF2 HSF4 HUWE1 ID1 IDH2 IKZF2 IKZF3 IKZF4 ILF2 ILF3 ING4 ING5 INO80 INO80C INTS12 IRF1 IRF2 IRF4 IRF5 IRF6 IRF7 IRF8 IRF9 IRX2 IRX3 IRX6 ISL1 ISL2 ITCH JADE1 JADE3 JMJD1C JMJD4 JUN JUNB JUND KAT5 KAT7 KAT8 KCNIP3 KDM1A KDM2A KDM3A KDM4A KDM4B KDM4C KDM4D KDM5A KDM5B KDM5C KDM5D KDM6A KLF1 KLF13 KLF16 KLF2 KLF3 KLF5 KLF8 KLF9 KMT2A KMT2C KMT2E KMT5A KMT5B KRAS L3MBTL2 L3MBTL3 L3MBTL4 LBX1 LEF1 LHX2 LHX3 LHX4 LHX9 LMO4 LMX1B LRP11 MACROH2A1 MAFF MAX MBD2 MCRS1 MEF2C MEF2D MEN1 MEOX2 MESP1 METTL1 METTL3 MIXL1 MKX MLXIPL MNT MORF4L1 MRM2 MSX1 MSX2 MTA2 MTOR MXD1 MYB MYBL2 MYC MYCN MYEF2 MYOCD MYT1 NANOG NCKAP1L NCOA1 NCOA2 NCOA3 NCOA4 NCOA5 NCOA6 NCOR1 NCOR2 NELFA NEUROD1 NEUROG1 NFIB NFIX NFKB2 NFRKB NFX1 NFYA NFYB NHLH1 NKX1-2 NKX2-1 NKX2-8 NKX3-1 NPAS2 NPAT NR1H4 NR1I3 NR2C2 NR2E1 NR2F2 NR3C1 NR4A1 NR4A3 NR5A1 NR6A1 NRAS NRF1 NSD1 NSD3 OGT OLIG1 ONECUT2 ONECUT3 OTX2 PARP3 PAX2 PAX5 PAX7 PAX9 PAXBP1 PBRM1 PBX1 PCGF1 PCGF5 PELP1 PGR PHC2 PHC3 PHF1 PHF12 PHF14 PHF19 PHF20L1 PHF23 PHF5A PHF7 PHIP PHOX2A PHOX2B PHTF1 PIM1 PITX1 PLK1 PNN POLR2A POU2F1 POU2F2 POU3F4 POU4F2 PPARA PPARD PPARG PRDM1 PRDM14 PRDM15 PRDM2 PRDM5 PRDM6 PRDM7 PRDM8 PRKDC PRMT1 PRMT2 PRMT3 PRMT5 PROP1 PSMA3 PTTG1 PWWP2A PYGO2 RAC1 RARA RBBP4 RBPJ RBPJL RCOR1 RELA REST RFX3 RIGI RING1 RIOX1 RIPK2 RLIM RNF2 RNF20 RNF4 RNMT RORA RORC RPS6KA4 RPS6KA5 RREB1 RUNX1 RUNX1T1 RUNX3 RUVBL1 RUVBL2 RXRG SALL2 SAP130 SAP30L SATB1 SATB2 SCML1 SCML2 SERPINE1 SETBP1 SETD1A SETD2 SETD4 SETD5 SETDB1 SETDB2 SFPQ SIM2 SIN3A SIRT2 SIRT3 SIRT4 SIX4 SMAD2 SMAD3 SMAD4 SMAD5 SMAD6 SMAD7 SMAD9 SMARCA1 SMARCA2 SMARCA4 SMARCA5 SMARCAD1 SMARCAL1 SMARCB1 SMARCC1 SMARCC2 SMARCD1 SMARCD2 SMARCD3 SMARCE1 SMNDC1 SMURF2 SMYD1 SNAP29 SNAPC4 SND1 SOX1 SOX12 SOX15 SOX18 SOX2 SOX3 SOX4 SOX9 SP1 SP100 SP110 SP140 SP3 SP7 SPI1 SRCAP SREBF1 SREBF2 SRF SSRP1 STAT1 STAT2 STAT3 STAT5B STK31 SUDS3 SUPT16H SUPT6H SUZ12 TAF1L TAF3 TARDBP TBP TBPL1 TBR1 TBX15 TBX18 TBX2 TBX20 TBX3 TCERG1 TCF12 TCF19 TCF21 TCF3 TCF4 TCF7 TCF7L2 TDRD12 TDRD3 TDRD5 TDRD6 TDRKH TEAD1 TEAD4 TERF1 TET1 TET2 TET3 TFAM TFAP2A TFAP2B TFAP2C TFAP2D TFDP1 TFEB TFPT TGIF2 THRA TICAM1 TLX1 TNFAIP3 TNFRSF1A TOPORS TP53BP1 TP73 TRIP12 TRPS1 TRRAP TSC22D2 TSC22D4 UBE2E1 UBP1 UBTF UHRF2 USF1 USF2 UTY VAX2 VDR VPS72 WDR5 XBP1 YBX1 YY1 ZBTB25 ZBTB7A ZBTB7B ZCWPW1 ZEB1 ZFHX3 ZFP36L1 ZHX2 ZIC1 ZKSCAN8 ZMYND11 ZNF142 ZNF148 ZNF207 ZNF217 ZNF24 ZNF3 ZNF397 ZNF423 ZNF444 ZNF689 ZRANB2 ZSCAN16 ZSCAN32 ZZZ3
Column: NIHMS1512008-supplement-Table_S2.xlsx-significant-hits-combined-Gene
Caption: with 650 genes in each, designed to target genes encoding epigenetic regulators and TFs (**Table S2**)

Genes (109): ACTL6A ADAR AHCTF1 AURKB BAZ1A BRPF3 BTF3 CBFA2T2 CBFB CBX5 CDC42 CDX1 CEBPZ CHD3 CSNK1A1 CTCF DAZAP1 DCAF1 DIDO1 DMAP1 DNAJC2 E2F5 EBF1 EGR3 ELP3 EN1 EP400 ETV6 EWSR1 FLI1 FOXP4 FTSJ3 FUBP1 GATA1 GATA6 GLI1 GLI2 HAND2 HCFC1 HECTD1 HERC6 HIRA HNF4A HSF1 ID1 ILF2 ILF3 IRF1 IRF5 JADE1 KDM1A KLF5 LEF1 MBD2 MEN1 MYBL2 NCOA6 NCOR2 NKX2-8 NPAS2 NPAT NR3C1 PHIP PLK1 PNN PRDM15 PRDM5 PRMT1 RCOR1 RING1 RNF4 RREB1 RUNX1 SATB1 SATB2 SETDB1 SIN3A SIRT4 SMARCA5 SMARCC1 SMARCD1 SMARCE1 SMNDC1 SP110 SPI1 SRCAP SREBF1 SSRP1 SUDS3 SUPT16H TAF3 TARDBP TBX3 TCF3 TERF1 TFDP1 TFEB TRPS1 TSC22D2 TSC22D4 UBP1 UBTF USF2 VPS72 WDR5 YBX1 ZNF148 ZNF217 ZNF423
Column: NIHMS1512008-supplement-Table_S2.xlsx-significant-hits-filtered-Gene
Caption: with 650 genes in each, designed to target genes encoding epigenetic regulators and TFs (**Table S2**)

Paper: PMC6366939
